Paper: PMC7718957
Source: Rummagene, which extracts columns of genes from supplementary tables. Genes are given as human symbols even where the study used another organism, and not in the table's order.

Column: MOL2-14-3211-s006.xlsx-Sheet1-Table_S1_The_list_of_genes_correlated_with_overall_survival_of_colon_cancer
Caption: COAD data using the GEPIA. The most differentially survival genes are shown in Table **S1**  Table S1. The list of genes correlated with overall survival of colon cancer  Click here for additional data file
Genes (57): PLAG1, GRSF1, KBTBD11, TMEM61, ATOH1, TPM2, CPT2, CCDC154, SFRP2, DNM1, HCN2, C20orf203, NTF4, BPI, UBE2D2, NDC1, NAT1, KPNA2, PPFIA4, SPINK4, MYCBP, GDE1, RIPOR1, HOXC8, TNNT2, MRPL37, B4GALNT2, SLF2, OLFM2, ZNF248, CCBE1, BGLAP, RGS5, CYP19A1, LBX2, UQCRC1, EFNA2, COQ2, TUBA8, METTL25B, NXNL2, COLEC11, ANKRD24, LEP, AGAP9, HOOK1, APC2, YRDC, RIMKLB, HSPA1L, CLHC1, CRLF1, NAT2, GIPC2, SMCO3, CHMP7, KCNJ14
